Gene lists read by software from the paper's tables and supplementary files (Rummagene). Names were converted to human gene symbols, whatever the organism studied; row order is not kept.

Genes (5): AOC3 LIPE ADIPOQ SERPINE1 APLN
Column: nutrients-13-02622.nxml--Product
Caption: being normalized after Bza treatment in this tissue; some of them being reported in **Table 4**  Altered gene expressions in SCWAT from obese mice that were not improved by oral benzylamineadiponectinapelinFASnHSLPAI-1F4/80CD 31Tie 2AOC3

Paper: PMC8401126
